Gene lists read by software from the paper's tables and supplementary files (Rummagene). Names were converted to human gene symbols, whatever the organism studied; row order is not kept.

Genes (11): DNMT1 EZH2 HDAC3 HDAC9 KDM3A KDM6B SIRT1 SIRT2 SIRT3 SIRT6 TET2
Column: v1.xml-Table_1-Target

Paper: PMC6450782
